Source: Rummagene, which extracts columns of genes from supplementary tables. Genes are given as human symbols even where the study used another organism, and not in the table's order.

Genes (30): ASXL1 BCOR BCORL1 BRINP3 CBL CEBPA DNMT3A ETV6 EZH2 GATA2 H1-4 IDH2 IKZF1 KRAS MED12 NOTCH1 NPM1 NRAS PHF6 PIK3CG PLCG2 PRKCB PTPN11 RAD21 RUNX1 SETBP1 SF1 SF3A1 SF3B1 SMARCA2
Column: NIHMS938564-supplement-1.docx-0-Gene
Caption: patients were treated on Cancer and Leukemia Group B (CALGB) trials described in the **Supplementary Information**

Genes (7): BCOR FLT3 NPM1 SF1 TP53 U2AF1 WT1
Column: nihms938564.nxml--Variables_in_final_model

Paper: PMC5992022
